Paper: PMC6398994
Source: Rummagene, which extracts columns of genes from supplementary tables. Genes are given as human symbols even where the study used another organism, and not in the table's order.

Column: v1.xml-Table_5-Two-way_ANOVAF_1_14
Genes (19): BST2, C3, CCL25, CCL3, CCL5, CCR6, CD86, CXCR6, ICAM1, IL12A, IL12B, IL1B, IL6, IRAK1, MYD88, TICAM2, TLR4, TNF, TRAF6
